Source: Rummagene, which extracts columns of genes from supplementary tables. Genes are given as human symbols even where the study used another organism, and not in the table's order.

Genes (249): TCP10L, AKAP1, TEX30, VAT1, SYNGR4, ZW10, TMEM229B, ZFP28, KREMEN2, FHIP1B, PPP1CA, RYR1, ANAPC7, LOC102724594, PLD6, HES7, FAM110A, MLLT1, KCTD14, RAB9B, RBBP7, DOC2A, GSKIP, CACNG4, PAK1, HAS1, ZSCAN1, MPP3, MESP2, MTHFD1, SULF2, B4GALT6, ENDOV, DLGAP4, SLX9, EML1, CD82, CA11, SCML2, RUNDC3A, KDM2B, TLNRD1, DGKH, ACSL4, MEAK7, MGAT5B, SP6, MRM1, CACNG2, GALNT9, ITPKA, SRRM4, HTR7, PRMT5, PARP6, SIRT4, CSNK1G2, DDX25, DCAF11, YBX2, NIP7, AP4S1, CLP1, TIMM8A, PRKCB, RNF112, CMAS, NKPD1, CACNA1F, TSPAN18, RTN4RL2, TPCN2, CA7, ZNF821, RTF1, TCF20, VSIG10L, ZNF512B, HPS4, TUBA8, PIF1, ERVK3-1, RFPL2, AGAP2, LMO1, NLGN4Y, KIF3B, ZSCAN2, SUGP2, TPX2, RNF34, KCND1, GCAT, RAB40B, HNRNPL, PGS1, EDC4, ANKRD52, PAFAH1B3, PTGES3L, KPTN, NUDT15, L3MBTL1, ATXN7L3, HS3ST2, SHFL, CRIP2, ZNF91, HCCS, GLT8D2, RTBDN, EGLN2, ARSG, ACTN1, DBP, PTPRT, CCDC32, PKIG, MAGEC3, ARMC7, DSN1, GDI1, PABPC1L2A, KCNH4, TTC9B, PLCB1, ELAVL3, ENTPD6, KAT7, ACTR5, GABPB1, GPR162, CSNK2A2, BRCC3, RRP1B, DCUN1D2, LIN7A, BLTP3B, ZSCAN18, MMP24, MAP2K5, CLPTM1, VAT1L, IL13RA2, MYO16, TVP23B, PKD1, SULT1A2, IGHMBP2, RBFA, LMTK3, UNKL, GAS7, UBE2G1, PARP2, ZNF470, STS, GPX2, SMARCA4, SLC26A11, LETMD1, TIMM50, EFNB2, MCHR1, SC5D, HPRT1, INSM2, TCF25, SSTR3, TNFRSF13C, CDR2, TMEM132D, EPX, PLK5, CCNF, PPM1H, APC2, CACNA1C, EIF2S3B, HOMER3, SUCLA2, RAB3D, FAM234B, CBLN2, ATRN, COL6A1, KITLG, CKMT1B, SLC25A42, PANX2, GARIN5A, GPHN, CBFA2T3, CREBL2, LRRC36, GNAL, CTU2, TRAF3, CFAP410, SHISA9, NOVA1, USP51, KICS2, ADAM20, UBE2L3, ZNF181, KIRREL2, ZNF468, WARS1, NPTXR, ARK2C, TRO, GUCY1A2, SYP, FBXO27, CAPN5, RASL10B, ATP9A, PIGS, VPS53, FAM156A, MED31, PPP1R9B, CKMT1A, GABRG3, PKP2, PRR15L, RTL1, MPPE1, SCN3B, GPRASP1, AS3MT, TENM4, RAI1, KCNB1, REX1BD, NYNRIN, WNT3, PDK2, ZIK1, TAFA5, TNPO2, VAPA, WDR74, STX1B, HCN4, TMEM132E, ARFIP2, SYT1
Column: elife-70779-fig8-data2.xlsx-Raw_enrichment_results-Unnamed_785
Caption: of the adjusted p-value of each term. See also Figure 8—source data 1 and **Figure 8—source data 2**  Enrichment results of the genes in the consensus module (colored ‘turquoise’)

Genes (251): ZNF649, TIMM10B, KDM2B, PGBDF, TOM1L2, ATP2B1, C11orf71, ST8SIA5, ANO1, COCH, WDR76, ELMOD1, ZNF584, CENPN, SPTB, RRAD, SYN3, TPCN2, PABIR2, NBR1, ASPDH, PSMD7, POLE, NFE2L1, FTCD, PLK5, KCNB1, SPNS2, MAGEH1, RPAP1, KCNJ14, VAMP2, SULT2B1, CDKN1B, SULT1A1, IRS2, NXPH3, PPFIA2, ZNF675, ZNF830, ACTR6, CCKBR, REXO1, SLITRK4, MSL3, RTL9, CKMT1A, ARMC6, CNNM2, TRPC5, ZNF610, BLOC1S3, CD276, NAPA, LRFN1, RUNDC3A, MARCHF9, CA11, USP31, GPR19, XPOT, CDT1, PARN, SIAE, B9D2, ZDHHC5, CHRM1, MN1, WDR25, UQCC1, FXYD7, ZNF134, PPP1R3F, GRIN2B, PRR19, BORCS8, FAM222B, ZNF470, FUT1, PCBP3, PLD3, EFNB2, REPS2, GAS6, NNAT, SUGP2, TMLHE, HSD11B2, RAB26, SPC24, SLC25A17, ITGA3, TMOD2, CPEB3, SLC25A23, DNMT3B, TP53I11, RAB15, RSPO4, ARG2, TOX2, DUSP14, SSTR2, NRIP1, RAD51, MAPRE2, CIT, BTBD2, AQP11, ADNP2, AFG3L2, GALR3, VRK1, TSPAN18, DPY19L2, MEIOC, HDAC5, SAMD10, KLHL13, MANSC1, TEDC2, CBX6, ZNF544, NPTX1, CS, NETO1, ITPKA, GRIPAP1, PLEKHD1, TTI1, PTGIS, PLCB4, MPPE1, BRMS1L, ZSCAN18, SEPTIN3, SORL1, RRP7A, DENND6B, UBL4A, GEMIN4, EIF2S1, GLA, SYNJ1, XYLT2, MED9, LRFN3, ALG12, APBA2, PRSS8, RIMBP2, RPRML, QTGAL, EPX, SMIM17, MAST1, CDKL5, MED6, HSP90AA1, SLC7A8, ANKRD42, GPN3, SAMD14, CDON, THRSP, PAK1, NAPG, GPRASP2, PGS1, ZNF845, KIF21A, ZNF778, CHIC1, FKBP4, ZFP64, TIMP2, RINL, GDPGP1, CSRNP2, NEURL4, TSPOAP1, TRIM66, P3H3, SUMO3, CLCN7, MEX3B, HNRNPL, SACK1G, OTOGL, TERF2, YPEL4, SRP54, USP27X, USP10, TMEM191B, ZGLP1, PKMYT1, TLCD3B, SKOR1, AKAP11, TBC1D10C, MC1R, ZNF878, PIP4P1, ACTN1, FLCN, CACNA1F, FGD1, IPO4, ELFN2, NUDT15, DEGS2, RHOF, SELENOV, ZNF592, SACK1D, SLC47A1, FARSA, PSMD12, FNDC3A, RIMS4, NALF1, PYGB, C17orf100, DDX28, SCO1, AMN, ZNF280B, TEDC1, HS3ST2, UBQLN2, ZNF653, PDXK, SRSF6, SHROOM2, STXBP6, XKR7, JPT1, RUNDC1, TXNRD1, ST8SIA1, GINS3, TMEM59L, CACNG3, CDC25B, COASY, TMPRSS6, GATC, NKPD1, CELF6, MTFMT
Column: elife-70779-fig8-data2.xlsx-Raw_enrichment_results-Unnamed_786
Caption: of the adjusted p-value of each term. See also Figure 8—source data 1 and **Figure 8—source data 2**  Enrichment results of the genes in the consensus module (colored ‘turquoise’)

Genes (249): C2CD5, CPNE7, FBXO27, ALPK3, KCNS1, DRG2, TIMM50, TCEA2, CADM1, B9D1, SPRY3, GNAL, ANKRD54, ALG8, MIP, BCL7A, KLHL26, CLCN4, PITPNB, AFG3L2, CACNA1G, GNPTAB, PDXP, ZKSCAN2, NHS, ARMC6, ATP1A3, RAB3D, LIG3, FLOT2, DNMT3B, HTR2C, PANX2, SLC32A1, RHOV, CBFA2T3, GNS, UBASH3B, PRDM11, TMEM229B, LIN7A, USP25, KLF16, RPAP1, PGAM5, PTGIS, CRB3, WDR76, NRGN, GALNT16, ZNF610, TIMP2, NOPCHAP1, CDKN1B, TRIM69, CDH13, AQP11, MAPK3, SPTBN4, ADCYAP1, CTIF, AP3D1, MAPK8IP3, PDHA1, BLOC1S3, PPP1R3E, AKAP10, CBX7, MAP1LC3A, INA, ANO1, NOVA1, STOML1, NANP, KIAA0513, EID2B, GLG1, GNAZ, APBB1, NRIP3, USP27X, VSTM2B, PDE4A, ARMCX1, B4GALT5, UBE2Z, BEGAIN, TRIM72, CDADC1, NDRG4, LEO1, ENOX1, SMIM17, FOXRED2, XPOT, ARHGEF7, PTPRT, CYP24A1, RDH11, ZNF324B, RHOF, GCAT, FAM234B, GNB3, BAIAP2, NOMO1, TOX2, TRPC5, PITPNM1, LHB, ERVK3-1, EARS2, MARK4, TFE3, ZNF774, ADPRM, ENTREP2, NCAN, ZNF528, NLGN2, TP53I11, SRP54, RNF43, GMPR2, FRMPD4, SHANK2, RPUSD4, ASB16, ZNF814, EIF3C, H4C16, KPNA2, KCTD14, SHC2, FNDC3A, PPM1E, TMEM74B, FARSA, MED9, RANGAP1, AP5S1, CBX8, SYTL2, NOB1, VPS39, MAMLD1, BTBD18, ADARB1, CLP1, SLC2A13, ATP6V0D1, RINL, NUDT10, GPRASP3, ZNF304, MOSPD1, CHAMP1, NIPA2, GATD3, FAM216A, PFAS, SEH1L, METTL1, GDAP1L1, ADAM11, ARIH1, ITFG2, SEC23A, RAD23A, PDK2, COG1, VSTM2L, TBC1D24, INO80C, SPATC1L, CCDC177, WDR44, GOT2, DBF4B, LRRC4B, RTN3, MAP3K9, RBM12, USP51, NALF1, PPP1R9B, LBHD2, KIF11, ZNF441, PLA2G15, DHPS, PACSIN2, ZNF839, BICDL2, ZSCAN22, ZNF829, BICDL1, GART, KPNB1, SLC25A42, TUBB3, PRKCG, LMTK3, DGCR6, DMKN, EFL1, ZSWIM9, CILP, ZNF219, CASKIN1, SHANK3, MRPL42, DUSP3, RETREG3, SOCS7, SPHK2, RAB15, ZNF215, RAI1, PTGR3, EIF3L, LAMP5, GGNBP2, SPOP, SLN, RNF157, SLC6A15, CES4A, MMP17, SLC16A2, NBR1, INSM2, RRP7A, WARS1, BORCS5, FUT1, GLOD4, TSPOAP1, TMEM145, MAGED2, G6PD, CABP1, POU6F1, MYBBP1A, ASGR1, COX11, SPIN3, IRS2, BCL11B
Column: elife-70779-fig8-data2.xlsx-Raw_enrichment_results-Unnamed_787
Caption: of the adjusted p-value of each term. See also Figure 8—source data 1 and **Figure 8—source data 2**  Enrichment results of the genes in the consensus module (colored ‘turquoise’)

Genes (247): NSMCE3, OPRL1, EXOC6, TOP1, ANKLE2, UBFD1, RNMT, WDR44, ZFTA, PARPBP, HLF, STEEP1, TRIM69, ANKEF1, ACTN1, EIF3L, ZSCAN1, ZNF106, STT3A, CPNE7, GRIN2B, FBXO27, MAP1LC3A, CACNG8, CDADC1, IKBKG, SLC7A6, C19orf12, SLC9A5, ZNF324B, DGCR2, PDXDC1, TUBG1, EPOP, TBC1D30, ASMTL, ZNF28, MRM1, ZNF585A, CHAC1, MAGIX, LIN7B, EIF2S1, AKAIN1, PHOSPHO1, AIRE, DCTN5, GRIN2D, NARS2, BCL7A, LRRK2, XBP1, ADNP, DOK5, ISLR2, PRPS2, CARMIL2, INSM2, CALR, ZNF584, SLC16A8, PPM1E, NRIP2, CREBL2, GCAT, EXOC3L2, TRIM37, SLC5A3, VPS39, TOM1L2, ZIK1, ZNF324, H2AJ, TUBGCP5, FITM2, MEGF8, LRFN1, PPEF1, YBX2, NTN4, POLR2A, PDCD11, TRO, USP35, HCN2, BCAT1, NR2E3, KLHL13, WFDC2, CHMP1B, SLC66A2, ZNF48, CPEB1, PACSIN2, LIG4, GSE1, SPATA2, TUB, FAM234B, ATP23, TRAF3, SPATA2L, HAPLN4, SOX1, CHODL, ZDHHC5, TNFSF9, GDAP1L1, DLK1, SLC8A3, HACD3, SLC4A8, SEH1L, KCTD14, GRIK5, HPX, CYP46A1, CANT1, SLC39A6, SH3KBP1, DENND6B, EIF5, TTLL12, BBS4, DUSP3, BCR, TRAPPC6B, DYRK1B, DBP, RTN2, SLC35F2, ME3, MRM3, MSL3, ADAMTS5, LTBP4, SULT1A4, NUAK1, GGT7, SRSF6, ZFY, CRTC1, JHY, CDKN2D, CACNA1G, ARHGEF7, ACACA, MYO15A, RAB37, SLC22A17, SPHK2, ARMCX2, FAHD1, EXOSC6, RNF43, SREBF2, CBX4, HS3ST4, USP5, PCNT, RAD51D, DLGAP4, NUDT11, ULK1, MLST8, EFTUD2, LINGO3, SUPT16H, RAB35, UNC119B, ALOX15, SHANK2, OR1F1, CA10, CD99L2, GNS, RGS6, TSPAN19, PRDM11, ZNRF1, DUOX2, BEGAIN, BORCS8, CDH8, SRPRA, PRPSAP1, C20orf202, ARG2, NECAB2, NTRK3, NDEL1, ACY3, ZNF304, ATP6V0C, MAPK6, GID4, B3GNT4, SPRYD4, PPTC7, SLC25A42, SLC39A9, NEXMIF, NUDT10, RAI1, LIPG, CACNG2, SAMD14, KAT7, KRTAP5-9, RABGGTA, GOT2, COCH, PVALEF, IPO7, TBKBP1, SERP2, PPFIA2, MAP2K4, NACC1, ZFP91, ARSG, MGAT3, SLC9A6, DEF8, USP22, SPIN2B, SHANK1, TTC5, RALGAPA1, SLC32A1, CSNK1G2, PCBP3, SYT13, KPNA3, SEZ6, ELAVL3, PROSER3, PYDC1, FBXW9, PANK2, TULP2, MPP3, TPX2, TMUB2, ZPR1, RCCD1, AKAP10
Column: elife-70779-fig8-data2.xlsx-Raw_enrichment_results-Unnamed_788
Caption: of the adjusted p-value of each term. See also Figure 8—source data 1 and **Figure 8—source data 2**  Enrichment results of the genes in the consensus module (colored ‘turquoise’)

Genes (244): PLEKHD1, NKRF, KCNJ12, PARP2, AMN, NXPH3, LHB, HAPLN4, MMP24, TTPAL, GAL, SCN8A, NAALAD2, CDH8, RNMT, CNTN1, GSG1L, PSMC4, TDRD12, RNF24, ARFIP2, DRG2, CYP1A1, KITLG, GRIN2B, DCAF4, SELENOV, BAIAP2L2, GDPD1, PRC1, TEX29, RIC3, KLHL34, ZNF689, ZNF324, RTL1, HSPA8, MPPED1, MYH10, BAG5, ASMT, CDKN1B, FXYD2, AMER1, NPHS1, AP3B2, ZNF132, NMT1, FOXRED1, MAPK8IP2, CACNA1A, MPPE1, NARS2, TNPO2, MAGED4B, CYTH2, SUGP2, ATRX, SLC35C1, COX11, CARM1, C16orf95, CHRNA7, PUS1, MIEF1, CBLN4, SYAP1, KCNG1, KCTD4, RRN3, TADA2A, RNF121, DCTN5, TM6SF2, SRSF6, NPIPB12, PIP4K2B, FHL1, KCNJ4, PPP1R3F, SLC16A7, B3GNT4, COL6A1, MPP2, POLR3B, FRMPD4, PDPK1, SPINDOC, NOS2, FBXO33, DKC1, PVALB, SP6, ACTR5, EPB41L3, DET1, ZXDB, SNAP25, ENO2, ZNF749, FADS6, TTC9, SYT13, AMDHD1, CCR10, RAD23A, RAB2B, BTBD18, RMC1, HCN4, KLK5, GPR179, ZWILCH, APP, BCAS4, SLC16A8, BEAN1, DDX10, GGT7, NUDT11, DLK1, ZNF574, TMEM121B, ZBTB45, DGCR6, QPCTL, MPHOSPH8, ZFP1, KPNA3, CYP26A1, SLC5A2, AARS1, CTR9, PDK2, STRN3, EID2B, TBC1D16, RHNO1, CLTCL1, DOP1B, SENP8, SNPH, AP1G2, MYO5B, WBP11, BCL2L10, RNASEH2B, ACOT8, CFAP410, CHP1, BRMS1L, ALKBH5, MBOAT7, SENP3, UBE2O, TBC1D30, ZNF468, ARHGAP44, GLTPD2, WIF1, ADORA2A, XKR7, ZNF263, PPP1R9B, MAP3K10, PGP, KRAS, BTBD2, H2AJ, EML1, CCDC86, ZSCAN18, CA11, PGRMC1, FSCN2, ACRV1, SIRT4, SORD, RAB9B, TENM4, LRRC57, HEMK2, MEIOB, KRTAP5-9, PRR36, LDOC1, ZNF106, ZNF653, SSTR2, C19orf73, IGF1, GALNT16, RALGAPA1, CALHM1, ALG8, NEURL4, RDH11, CHP2, ATP1A3, KREMEN1, AFG2B, FANCA, PRMT7, BORCS8, CORO6, PARD6A, MOCOS, MBTPS1, RBFA, MAGEH1, ANKRD54, FAM171A2, NDN, BLCAP, ZNF875, PDHA1, CBX8, HSD11B2, POLRMT, SPATA2L, GLS2, ERCC2, DHX40, NOP9, L3MBTL1, GABRQ, VPS33A, TIMM22, MTMR4, ACTN1, CA10, CNFN, IRS2, SPPL3, TNFRSF13C, LOC102724594, BRAP, GNG7, F7, MMD, ZNF551, THRSP, NLE1, SLC6A15
Column: elife-70779-fig8-data2.xlsx-Raw_enrichment_results-Unnamed_789
Caption: of the adjusted p-value of each term. See also Figure 8—source data 1 and **Figure 8—source data 2**  Enrichment results of the genes in the consensus module (colored ‘turquoise’)

Genes (249): SGSH, ABCC1, PPHLN1, CA11, HSP90AA1, PRKCB, MAST1, H4C16, ZNF154, CARMIL2, CA4, CILP2, FAM117A, RNPS1, HECTD4, TM9SF4, RIT2, DUOX2, GDAP1L1, EIF4G2, NT5DC3, PEX26, PATE2, UPB1, RASL10A, YEATS4, CHORDC1, RNF113A, CLMP, NOS2, HLF, FXYD6, CBX4, ARHGDIA, DYRK1B, C12orf43, SNURF, CRY2, ELK3, ARMC6, SMARCA4, BRCC3, LRRC57, RCVRN, RMC1, LMO1, JPH4, RTF1, MAP7D2, TOX4, PIP4P1, EID2B, ADSL, PPP1R13B, TM7SF3, PIP4K2B, SYNGR3, POLR1G, BECN1, COX11, RDH12, CMTM4, WBP11, SLC17A7, CYGB, FANCA, ZG16B, SNAPC2, PLPPR3, CCT8, DOC2B, TNK1, NKRF, RIC8B, LDOC1, TRIM37, ABR, GRIN2B, ZFP91, SOX1, TESMIN, ZNF546, AFG3L2, PLEKHD1, RBBP7, XYLT2, INTS6, TIRAP, SIAH3, PARP6, RNF121, PTPRO, ZFYVE1, TTC39C, RBP5, PGK1, SIM2, JOSD1, LASP1, NACC1, SPAG4, TMEM200C, ZP1, NUDT4, MESP1, KCNK15, FAAP24, DLEU7, STS, SYNE4, MAP3K9, GSPT2, USP27X, SMIM45, ALKBH5, SLC12A6, HEXIM1, CHP2, TENM4, EIF2S3, FXR2, ASB12, DUSP14, ADAM11, TASP1, NOG, RAB37, CDYL2, MARK2, SIRPA, NEURL1, YPEL2, ADPRHL1, ARHGEF9, HSDL1, SBK1, ZNF587B, SLX9, TTC9B, PHLDB3, KLK7, DENR, TIMM10B, SPIN3, G6PC3, SV2B, ALG8, BRMS1L, BEAN1, AP1S2, RADX, HEMK2, ZNF569, LRFN5, DGCR2, KCTD2, CCDC177, LCTL, NSDHL, ZNF441, NPTN, ZSWIM4, CDIPT, BEX5, RTBDN, DIRAS1, GALNT16, SERINC3, SACK1G, ARHGEF7, GFOD2, GATC, ST3GAL2, FBXO31, ZBTB45, AP3D1, TTI1, AP4S1, RASL10B, HAUS2, TIGD7, ZNF329, PTGES3, TSPAN9, ATP2B1, SEC23A, PDE2A, FIGNL2, GALNT9, GSS, MAGED4B, MINK1, NRIP1, BTBD1, TVP23B, DEGS2, AURKA, ATP9A, SPIRE2, WIF1, FUT1, LMAN1L, SLC30A4, TM6SF2, TOP1, PLCXD1, ADRA1D, ZSWIM3, MYPOP, C19orf73, RBP4, PNPLA5, SEPTIN5, ACBD4, DCC, LRRC37B, SLC16A8, SAMD14, TMEM184B, UPF3B, ADNP2, SLC35C1, STX1B, GNB5, USP35, ZNF845, FTCD, KRABD5, TAFA2, ELAC2, ANKRD42, DEDD2, C11orf87, PNPO, LENG9, ADNP, KCTD17, STXBP6, SMPD3, DDX3Y, NLK, SULT4A1, GSK3A, LBHD2, SKA3, GPR173, ZCCHC3, TTPAL, SLITRK4
Column: elife-70779-fig8-data2.xlsx-Raw_enrichment_results-Unnamed_790
Caption: of the adjusted p-value of each term. See also Figure 8—source data 1 and **Figure 8—source data 2**  Enrichment results of the genes in the consensus module (colored ‘turquoise’)

Genes (255): NLRP2, TXNRD1, JPT1, KLK10, TRIM66, CMTM4, NLGN2, PTRH2, REPS2, CBARP, CA7, CDH13, NTHL1, NRSN2, ZNF526, CIC, ANKRD42, PRKCB, SPIRE2, PRPF19, LASP1, MDGA2, HYLS1, KIF3B, JPH3, AMER1, VMA12, USP25, PTGES3L, ABCB9, SEZ6L2, TTC39C, TK1, MAST1, H4C16, ARHGAP20, HIPK4, ELFN2, ZNF529, PNPLA5, FOSB, MAGEC3, ZNF132, CCDC86, PHF20, PRIM1, ZCCHC3, EFNB3, SHROOM2, TEF, TMEM62, DLG2, MIEF2, MBD2, WARS1, SEC23B, AFG2B, HEXIM2, TM6SF1, COX10, CCDC177, APPBP2, PJA1, GAS6, PSMD11, LINGO3, KAT7, KCNJ4, KIRREL3, TEX29, MYADM, DCUN1D2, ZNF267, AAGAB, RPH3AL, PKIG, ACVR1B, CACNA1G, TIAM1, SRP54, CTXN2, MMD, ZNF69, FGF9, HLF, RERG, SIPA1L3, RNASEH2B, ARHGEF17, MESP2, CABYR, C2CD4C, SLC26A11, CABP1, TTPAL, DGKZ, MOCS3, SETBP1, LHB, FAM156A, SCN4B, PRNP, CCT8, IGHMBP2, ABCA3, ZSCAN1, PNMA3, HAUS2, ACOT4, RNF112, CCDC62, RIMS4, CACNG3, H2AJ, DPY19L2, CELF6, ELAVL1, SLC39A9, HDAC5, GABRB3, NEFH, PPP1R9B, PRICKLE1, PLEKHA5, SCAF1, LANCL3, SOCS7, DGCR6, NALF2, L3MBTL1, CLCN5, RPS6KA6, ABTB3, GPATCH1, TMSB15A, EIF5, JSRP1, USP35, DNAL4, NMT1, STN1, VSTM5, SLC8A3, POLE, PBX4, ZNF93, DGKE, IER2, KCNMB4, YEATS4, TTC3, SLC25A42, FOXJ2, ADARB1, MMP24, ZNF839, ASMTL, CSTF1, ZNF174, B9D1, NUDT4, NOMO3, ITPKA, GALNT18, CRK, MED21, RGS6, TULP2, ARMC7, THAP11, CD276, SERINC3, PLXDC1, SGSH, RBM23, NLK, NTN4, CTSA, TCF25, YJEFN3, GAS7, PRMT8, MAGED4B, TMEM255A, SACK1G, NFE2L1, ZFP64, CLTCL1, CAMKK2, RAB3D, ADAD2, CACNG7, ZNF587B, CARMIL3, MAFG, TDRD9, PACSIN2, CRY2, PARD6A, CDK17, TRAPPC6B, PDE2A, ZNF219, IL34, TSPYL2, GRAMD1B, NARS2, PSMC4, EIF1AX, AFF2, NOP56, ST8SIA2, DDX54, YPEL2, LGI1, SPATC1L, SEPTIN6, ZNF554, ACTN1, TRAF3, SLC32A1, DYRK1B, HTR2A, LPCAT4, RHOXF1, ZNF575, RAB12, NOVA2, PNPLA3, TRIB3, RCOR2, ZNF668, CPLX3, BAIAP2L2, UTY, PALM3, GRK3, TMLHE, MYO5A, RNF128, RBBP7, ZNF780B, ATP7B, GGNBP2, CEP76, CALR, NOVA1, FLYWCH1, C17orf107, SEC23A, ZNF215, ZFP90, EIF3C, GNB1L, PPFIA3
Column: elife-70779-fig8-data2.xlsx-Raw_enrichment_results-Unnamed_791
Caption: of the adjusted p-value of each term. See also Figure 8—source data 1 and **Figure 8—source data 2**  Enrichment results of the genes in the consensus module (colored ‘turquoise’)

Genes (251): SLC35G1, SLC43A2, KICS2, TENM4, NCAM2, TMEM132A, DLG3, USP22, CCNF, MAPK8IP1, LRP3, EFNA2, GFOD2, IDS, ZNF546, CA10, KREMEN2, ZNF14, TAMALIN, AMDHD1, NOPCHAP1, ARHGEF17, SYTL2, TTC9, NAA20, HROB, EPS8L1, CACNB1, RTL10, VAC14, MEGF8, C15orf61, RILP, PPP5C, CSNK2A3, FAM174B, KLHDC4, TSC22D3, ZNF780A, AKAP1, TUBB3, SCAF1, SLITRK4, HS3ST3B1, KCNJ6, SAMM50, GABRA5, CDON, ENDOV, CA7, OTUB1, DYNLT3, SLC47A1, DNAL4, EPB41L1, REPS2, IGLON5, CNKSR2, ARIH1, PLEKHD1, DUT, ZNF382, CHRM4, PNMA6A, TUB, ZNF93, JOSD1, KCNAB3, PCBP3, PTPRO, UBE2Z, LHB, SCN3B, FMNL1, FAM168A, FBXO33, CACNG3, ZNF562, ZKSCAN2, ZNF132, ASPG, FAABTP, DHRS11, ZNF597, CDK5R1, TVP23B, KLHDC2, WIZ, RITA1, INSYN1, PRDM4, PANX1, FGD1, KCTD13, TRAF3, SEZ6L, BORCS8, YWHAB, PRSS8, SHC2, PGS1, NUDT11, GJD2, GAS6, ZNF519, ZNF410, WDR25, GRIA3, CDH3, MTRFR, GNB1L, PDXP, PRMT5, ARSL, FITM2, RAE1, ZP1, CACNA1A, ZNF57, ZNF774, INTS6, THOC5, GGA3, CCNDBP1, SLK, MEAK7, NAB2, PKD1, UQCC1, PUS7L, TRIB3, SOX1, ULK3, NECAB2, SLC23A2, KCNMB4, ZNF563, NUDT15, PLPPR2, SUPT16H, PNPLA3, NARS2, TP53TG3D, EDC4, RTN2, ITGA3, C1GALT1C1, PKIG, VAPA, DNMT3B, DGCR2, DLG2, SRXN1, ZNF324B, XRCC1, ZSCAN1, RNF34, PSMC4, ZNF682, ZNF335, FARSA, POLR2A, DHDH, GPR173, CBX6, B9D1, CTXN2, CLCN4, TRMT61A, PRMT1, ARK2N, CYP24A1, RUNDC1, MAP3K14, ARPP19, CCND2, RRAD, NOTUM, CACNG8, TRAPPC6B, PPP1R16B, JPT1, MRPL42, TMPRSS9, KCNJ1, SLC8A3, CPNE6, SCN2B, LINGO3, ABCB9, PRKCG, ZSCAN2, TCF25, GEMIN4, CA4, SPRY3, DESI1, PTPRA, ZNF711, ZFP64, H2AJ, LBHD2, SCO1, ALG11, CABYR, COCH, APAF1, WBP11, DCAF4, IL17RA, CPAP, M6PR, UNC119B, ANKLE2, SULT1A4, GPRASP1, ZFP3, AR, NALF2, GALNT16, SIK2, TIAM1, RHOXF1, NHS, SLC26A11, DPF1, ST8SIA3, GSK3A, XYLT2, BMAL2, MMD, CMAS, SPTBN4, LTK, TPCN2, EPOP, ZNF521, IER2, KCNK15, ACBD4, NRSN2, PNPLA5, TMEM97, NOG, TLK2, INSM2, PLXDC1, RIMS4, HUNK, NRIP3, CHAMP1
Column: elife-70779-fig8-data2.xlsx-Raw_enrichment_results-Unnamed_792
Caption: of the adjusted p-value of each term. See also Figure 8—source data 1 and **Figure 8—source data 2**  Enrichment results of the genes in the consensus module (colored ‘turquoise’)

Genes (252): GGA3, TP53AIP1, AP1M1, CES3, MAGED4B, ZNF329, PKIG, GNG7, LHB, DDX28, XPOT, PLEKHA5, ZNF546, APP, TRMT2B, FDXACB1, SYT5, EIF5, SPAG4, SCRT2, CD6, LRRC28, ZNF324, KLHL42, GPR83, COL6A1, HEXIM1, NPIPB12, TMUB2, AKAP1, AFF2, CBLN4, PDCD2L, ZNF653, AP4S1, CANT1, ELK3, CLTCL1, CPT1C, NF2, NTN4, ZNF626, ZKSCAN2, UTP14C, HDHD2, DACT3, DHPS, RCCD1, NOG, PTCHD1, ZNF682, PAFAH1B3, TIGAR, RIC3, DPH1, STAC2, GABRG3, F7, GLOD4, RAB2B, PIN1, FAM168A, IFT38, DUT, RAC3, FNDC3A, NR4A1, HLF, SACK1G, ADGRL1, MPHOSPH8, SPINT2, WBP11, PHOSPHO1, CNFN, BCAS3, C19orf73, ST8SIA1, HUNK, URB1, ZNF592, VCPKMT, ZNF567, PTPRR, KLHL33, PRMT1, TMEM132E, RERG, ATP8A2, CYB561, STOML1, FAM219B, ADPRM, NUP50, ADAM21, TTC36, DNAL4, OPA3, RIOX1, CSNK2A1, ESCO1, PNPLA3, TMEM179, CHAMP1, CACNB1, ARVCF, NALF2, NPTX1, VPS35, CALB2, RPAP1, CD99L2, ZSWIM4, PITPNM2, CBX7, KDM2B, ZFP92, ZBTB45, MAP2K5, FLRT1, PPM1E, PKMYT1, SMARCA1, ANKS1B, RAB6A, ZFY, TSPAN7, MBOAT7, CACNA1G, GABARAPL1, ZNF521, ZSCAN29, TTC9B, TEDC2, SPPL3, NEDD4L, GPRASP2, MSL3, ZNF77, PIGS, MAP3K14, WSCD2, MRM1, TMEM255A, TRHDE, SENP3, CKAP2, GSTO2, AMBRA1, BAG5, IPO4, APPBP2, HCCS, PDK2, NONO, SLC39A9, SBNO1, MAGED2, TUBGCP4, ANO1, NPTXR, BBS4, CFAP61, HES7, RPA1, RAB26, IGSF5, PLBD2, RTL6, RTL9, KCNK15, HAS3, TENM4, VAPB, MADCAM1, TMPRSS9, GCAT, AKAP10, FAM161B, VSIG10L, RGS6, TMEM121B, AMN, TOMM34, TMEM117, CYP2C8, SARM1, LRFN5, MEIS2, TLCD3B, SPPL2C, VAT1, DLGAP4, RAI2, RPUSD4, C12orf75, RTL10, FBXO33, AVP, ZNF286A, ENDOV, CDH2, KIAA0753, BEGAIN, CRHR1, NPIPA9, HS3ST4, SYTL2, SLC38A8, ASPHD2, WFDC2, RRAD, DBNDD1, TRIM72, NCAN, GRB2, RNF112, MAP3K10, USP47, ME3, NRGN, NXPH4, DGKZ, TOP1, IPO7, YWHAB, SREBF2, DOK5, COPS2, ANKRD42, CACNG8, PIP4K2B, SLC12A5, TUBB3, XIAP, PRPF19, KCNJ12, NAPG, TSPYL2, RAD23A, CDS2, UNC13C, USP10, CTU2, LTBP4, CDH24, CCDC177, APC2, RALGAPA1, NECAB3, ZNF233, THAP11
Column: elife-70779-fig8-data2.xlsx-Raw_enrichment_results-Unnamed_793
Caption: of the adjusted p-value of each term. See also Figure 8—source data 1 and **Figure 8—source data 2**  Enrichment results of the genes in the consensus module (colored ‘turquoise’)

Genes (247): ANGPTL6, GALR3, MN1, TBC1D24, DYM, CHTF8, ACACA, CMAS, TOX4, AMDHD1, LIG3, NUMBL, ZNF66, DTWD1, DDX55, GNS, CCDC188, SLC1A6, SCML2, TMEM97, CES4A, SART3, CEP170B, AURKA, ATXN7L3, CTR9, MMD, CCT8, SCRT2, SRPRA, TTC9B, GRB2, RABGGTA, TRIM37, CDH2, INSM1, TLE6, DOC2B, COPS2, DLK1, ALDH1A2, TNFRSF13C, FBXW9, DKK3, MAZ, MGAT3, NXPH3, PCNT, KCNS1, NHSL2, GRM5, LILRB5, DCAF4, SLC47A1, DLG3, CDK17, ZNF180, PEX26, FAM110A, ARHGAP32, TRO, PPME1, MPP3, FBXL20, ME3, PTHLH, CRHR1, ADPRHL1, CHGB, URB1, MTRFR, CATSPERG, NPTXR, SUGT1, ATXN7L3B, ZNF430, TP53BP1, GGT7, SAMD14, UNC119, SLC8A3, CDT1, FASN, NPTX1, GRP, PARP2, RNF6, RHOF, FRMPD4, GSG1L, PALM3, PHLDB3, CBX6, COQ6, MAPT, DCAF12L2, FERRY3, SPRED1, TMEM132A, IDS, LRFN5, LBHD2, ZNF544, EDC4, KDM8, FAABTP, EPS15L1, PPM1E, RPP25, MDGA2, QPCTL, RIMS4, MAPK3, SGSM2, KRABD4, THOP1, GNAL, R3HDM2, SORCS3, CDH22, GNG7, SKOR1, RMC1, DEF8, LZTS3, HS3ST4, ACE, CD276, CCNP, PRR4, GABRA3, PCP4, ANKRD42, PPP6R1, MAP2K4, FGD1, ZDHHC15, KIAA0513, TLL2, RBFOX3, MBTPS1, PHLPP2, PLEKHD1, DMKN, ENTREP2, TOMM34, ALPK3, FMNL1, ZNF780B, ORC6, TTC19, GNAS, TRMT61A, NUAK1, GRIA3, CKAP2, PTPRO, ZNF468, STRN4, TTC12, SAMM50, ZCCHC3, SRXN1, SLC7A8, TMEM35A, C19orf73, SYNJ1, B4GALT6, MSL3, MED6, CLDN6, KPNA3, LENG9, B9D1, STIP1, ZNF441, FAM222B, AP2A1, PKNOX2, BRMS1L, CABP7, EVPL, PSPC1, CHRM4, HCN2, PAK3, OCRL, ACOT4, ATL1, ESRP2, HAPLN4, ACTR6, C2CD5, RPTOR, SEPTIN5, FXR2, LASP1, PPP1R13B, LMO1, CA10, PPFIA3, VPS39, CAMKK2, CDKL5, SESN3, ISLR2, CASKIN1, RERG, TRAP1, IQSEC2, TANGO2, ATG13, SV2B, TUBGCP4, TMEM25, KRT86, MRM3, VAMP2, ATP2B3, PHF20, USP22, DUS1L, CERK, AKAP6, BLCAP, NELL2, NRSN2, PIP4P1, CERS3, LOC122526780, LRRC37A, METTL2A, VWCE, DLG2, ZNF829, GPRASP3, NACC1, PLK5, CTSA, RTN4RL1, PTPRT, SPRING1, PRR19, ACOT9, RAB6A, PYDC1, KRTAP5-8
Column: elife-70779-fig8-data2.xlsx-Raw_enrichment_results-Unnamed_794
Caption: of the adjusted p-value of each term. See also Figure 8—source data 1 and **Figure 8—source data 2**  Enrichment results of the genes in the consensus module (colored ‘turquoise’)

Genes (250): DRD2, CCDC157, PVR, RNF152, KRAS, TRHDE, TAFA5, CSNK1D, FLOT2, CDKL5, TDRD9, SEPTIN3, PRMT1, PLXDC1, ZNF845, HSFX1, SCRT2, ZNF714, PRDM10, FAM110A, GRIK1, USP9Y, EIF3L, RLIM, PRPS2, AKAP8, SBNO1, BCL7A, ASGR1, RPTOR, PIGT, GALR2, IER2, FANCM, PROSER3, CSTF1, DLEU7, REM2, VSTM2L, SLC12A5, KCNC3, ERVK3-1, CORO1C, NIN, RORA, FGF22, RSPO4, CCNP, CBX8, CORO2B, AHNAK2, ABR, SHBG, GSS, FBXO22, DBNDD1, GSE1, PDHA1, FGD1, PGK1, DET1, RNF112, ADCY9, CYP1A1, CCDC92, PAFAH1B1, AKAP10, GNB1L, PNCK, AP1G2, TLK2, PPP1R9B, KCNC2, STT3A, AP1S2, ATF5, ALDOC, ELK3, ISLR2, ARCN1, CNMD, BMP2, TRIM66, PRKACA, PPP1R12C, TRIB3, VMA12, LRRC10B, PPFIA3, TTC9, SLC5A2, LRRC37A2, NOG, ICAM5, ATP6V0C, TADA2A, UTP4, TRO, TUBA8, PITPNB, DNAAF9, BRSK1, ELAC2, NRSN2, IL17RA, SBK1, KCNK4, PLD3, EIF5, TLE5, GGN, ARL17A, TM6SF2, MED6, CHMP1B, RNF34, RAB2B, MAP3K14, SYNDIG1, MANSC1, TRIM37, MAGED2, ADAM21, TRPC6, TBC1D22A, FOXRED1, ZNF106, SLC9A5, NOP9, BAIAP2, ZNF430, EDN3, PIP4P1, SLC9A7, SMARCA1, ZNF69, ZNF780A, TM9SF3, USP51, SYS1, GAREM1, TNPO2, KCNJ12, ZNF575, MED26, ZNF473, FASN, CHRNA7, EVPL, RPH3AL, WIF1, TTC39C, ZFYVE1, ST8SIA2, PLA2G15, CBX7, SGSM2, ARMCX1, ZNF556, GALK2, PNMA1, SLC38A1, DDX28, CENPV, MIEF1, ANO4, RTN4R, ZNF48, SSTR1, WFDC2, SYTL2, EIF4G2, RTL1, TRPC5, LENG9, B4GALT6, PARVB, APAF1, MICAL2, INHBE, HLF, CDIPT, ASB7, KRTAP5-9, ZNF821, SLC27A2, KCNH6, RAD51AP1, NSDHL, CDK8, FAM117A, YWHAB, KLF16, TMTC1, TCEAL1, RUNDC3A, SRSF6, ST8SIA1, RAD51D, GPR176, MLST8, TP53BP1, SPPL2C, GDE1, KRT81, BOLA2, MYO5B, NEUROD2, PLEKHA5, PDK3, SULF2, DCAF12L2, IFNAR1, SKA3, DNAAF2, MEGF8, SORCS1, LIN52, DCUN1D2, EPB41L1, BAG5, CD6, DHX40, SRP54, HSDL1, PPIP5K1, SUGT1, AMBRA1, NAALAD2, RNFT2, CCDC177, CCDC188, BICDL2, PRDM15, EGLN2, PPME1, SLC25A14, P4HA3, CKAP5, HDIP1, CHORDC1, NHSL2, ZNF778, THOP1, POLR3B, ZNF569, MYPOP, BBC3, NDEL1, MPP2
Column: elife-70779-fig8-data2.xlsx-Raw_enrichment_results-Unnamed_795
Caption: of the adjusted p-value of each term. See also Figure 8—source data 1 and **Figure 8—source data 2**  Enrichment results of the genes in the consensus module (colored ‘turquoise’)

Genes (252): SYT5, ACOT8, GDPD1, SCAF1, ATXN7L3B, TNFRSF11A, TTC9, TRMT61A, GNAS, SEZ6, MED6, WASF3, DDX3Y, SCG5, SLIT1, ZNF570, CAPRIN2, MAP1A, GNA11, FAM174B, CD99L2, RRP7A, UBE2S, TANC2, NOVA2, WFDC2, STXBP6, SYNDIG1L, ARMCX3, GAREM1, MEIOC, TRAPPC2, ADGRL1, GABPB1, SLC16A8, FAM222B, RTN4R, ARHGAP36, PVALEF, HS3ST3B1, CSNK1G2, ZNF267, HTR2C, TOX4, NRIP3, ZNF878, CSTF2, CACNA1I, NDUFA9, ADAD2, XK, FAM110A, TOMM40, GLG1, DUSP14, SYAP1, SH3KBP1, CATSPERZ, CPT1C, DDX55, MARS1, CABYR, CDK16, C16orf95, ATRN, SULT1A2, PTGIS, KRT8, TAFA5, ZNF714, RTBDN, PNMA3, MDGA2, IGF1, MIEF1, LRRC4B, ZNF219, MMP24OS, SYT7, MAPT, BLTP3B, ESRP2, BAIAP2, MAGED2, ZNF554, CSNK1D, C2CD5, ZGLP1, TMEM121B, ZNF410, JPH4, ZNF473, LIAT1, APMAP, ALG12, ZW10, BORCS5, CYP1A1, RBM23, ATG13, B9D2, LRRC36, MAP3K9, TMX4, TPM1, SHISAL1, OSBPL8, PLD3, EIF2AK4, PRPSAP1, OLFM4, KAT7, USP22, ASPDH, PIGT, ZNF726, RAP1GAP2, UBQLN2, CRHR1, ASXL3, CDH22, CMAS, PDHA1, PGM2L1, CKMT1B, ZNF689, SLC17A7, DDX6, TM2D3, APLP2, KCTD13, KDM2B, KREMEN1, SMG8, LRRC57, ZNF287, TMEM74B, UNC119, MNT, SPATA2L, CPAP, PGAP3, EFNB3, CRK, EPS8L1, RTL5, CNFN, PPP1R13B, LMAN1L, YEATS4, RNF157, TRAPPC6B, FAM209B, CORO7, ZSCAN22, CACNA1A, TM7SF3, RTL10, SLC7A6, PDZD4, FAM171A2, MEIS3, INSM2, THUMPD1, SLC5A3, SLC35E1, NPIPB12, LTBP4, DOC2B, WDR4, PRKCG, RYR1, GALNT18, TMED6, ASPG, GAS6, RNASEH2B, XPNPEP1, KCNS1, SLC8A3, MBD1, RNF121, ME3, FOXK2, ZDHHC15, KCNN4, TIRAP, YJEFN3, TTC9B, CACNB1, SIN3B, DLG4, CEP126, MISP, CSNK2A1, RIC8B, MYH10, TRIM9, ZNF74, SMARCA1, SLC47A1, PGP, NSF, CLTC, HRK, CCL3, TTI1, CCDC47, RSPO4, MMD, NETO2, USP51, HYLS1, CDK17, CHORDC1, TMEM97, AMIGO2, MPPE1, CSTPP1, VWCE, MESP1, JAG2, LSM14B, BMAL1, TMUB2, VSTM5, HSP90AA1, GIT2, VPS33A, XYLT2, TIAM1, L3MBTL1, PCDH8, RNF215, TBC1D16, ZNF213, DGKE, DTWD1, ZNF77, DLGAP4, RIOX1, PSMD3, SYNGR1, KLHDC2, OCRL, P4HA3, NPHS1, TRIB3, NRG4, PDPK1, ATP6V0D1, TMEM191B
Column: elife-70779-fig8-data2.xlsx-Raw_enrichment_results-Unnamed_796
Caption: of the adjusted p-value of each term. See also Figure 8—source data 1 and **Figure 8—source data 2**  Enrichment results of the genes in the consensus module (colored ‘turquoise’)

Genes (250): ACP2, MBOAT7, MGAT3, CLPTM1, DCAF4, DDX25, UBE2O, ZNF563, LTBP2, RAB40B, SGSH, ACTR6, NSDHL, FMN1, FAM171A2, MIS18A, SLC8A2, FOXK2, TRAF3, GIT1, SYNDIG1L, LRRC28, MOV10L1, NOG, RPS6KA6, KRT18, ALG12, AP1S2, L1CAM, ATP6AP2, RAB9B, DGCR6, DNAJA3, UQCC1, CYB561, ACOT8, TIMM8A, CACNA1I, MRTFA, APAF1, FRAT1, FBXO31, GPR12, GNG2, NUDT14, DOP1B, ARMCX2, CTSA, C11orf71, PIGT, CCNP, ARL17A, PHLDB3, SLC32A1, KCNB1, SMNDC1, ZNF628, DHX40, PPP1R13B, ZNF521, PRMT1, CKAP5, NNAT, KRAS, SULT1A1, SLC1A6, ULK3, KLK5, RAPGEFL1, AFG3L2, CSNK1G1, HSD11B2, UPK2, ATP8A2, COCH, INTS6, CKMT1A, SNPH, CHAMP1, TLE6, DOC2A, KIF23, PACSIN2, PPP6R1, POLD3, HNRNPL, RBM23, SPIN3, FBXO33, WFDC1, TMEM266, RSPO4, ACOT4, PYGB, DOK6, ZNF45, FLCN, CHORDC1, SCAF1, NAALAD2, ASXL3, CILP2, VSTM2B, TMEM179, ATP1A3, RHOF, CTCF, BTBD10, GGNBP2, SPTBN4, P2RX5, CREBL2, CENPV, PGM2L1, REM2, STK26, SKA1, CFAP119, DENR, ZNF57, PI4KA, ST8SIA1, STAC2, ZNRF1, KIF5A, ABCA3, CSNK2A3, PDK2, TP53TG3D, RPRML, MAPRE2, DAGLA, FKBP1A, KCNC2, FBXW8, KLHL34, CDH24, PPP1R12C, NEURL4, MAP3K9, MED21, KCNE2, PRMT7, OCRL, PDE2A, CKMT1B, CELF5, PLPPR3, SS18L1, VPS53, BRMS1L, ESRRA, CACNG5, ITFG1, ZNF132, SCARF2, SH3KBP1, ARHGDIG, TANGO2, TERF2, SLC25A14, KCNMB4, SLC43A2, AP2A1, DHRS2, KCNA1, LMAN1L, VCPKMT, SLC27A2, FSCN2, CACNA1G, LRRC4B, HAUS2, ADAMTS8, ZNF493, NT5DC3, FLYWCH1, MESP2, KLHL1, MAZ, CALR, PLA2G15, ZNF793, ZNF263, SCARB1, TOX2, UBQLN2, PRPSAP1, CHD3, RAE1, KCNJ12, DMXL2, AKAP10, KIRREL2, FDX2, VMA12, IGFL4, PANX1, DENND5B, SRXN1, PSMD3, ASPDH, NEFH, MEIOC, TDRD9, BIRC2, BTBD2, KLHL13, WNT3, TTC9, DHRS13, ABTB3, CITED1, SLC35E4, SYT1, LRRC10B, MED26, YPEL2, B4GALT5, PKNOX1, KNSTRN, SCRT2, ADAM11, RBBP7, PLCB1, GAS7, GEMIN4, IPO7, REXO5, RAP1GAP2, ABHD8, FAM222B, USP51, TMEM184B, PVALEF, ZSWIM4, COL2A1, ATP2B3, EDN3, AKAP1, ADISSP, FANCA, PTRH2, PEX26, NUP50, DNAAF2, USP11, ATP2A2, ADAM21, SOCS7
Column: elife-70779-fig8-data2.xlsx-Raw_enrichment_results-Unnamed_797
Caption: of the adjusted p-value of each term. See also Figure 8—source data 1 and **Figure 8—source data 2**  Enrichment results of the genes in the consensus module (colored ‘turquoise’)

Paper: PMC9005191 (part 77 of 167)
